Paper: PMC5874839
Gene lists read by software from the paper's tables and supplementary files (Rummagene). Names were converted to human gene symbols, whatever the organism studied; row order is not kept.

Column: pharmaceutics-10-00026.nxml--Formulation_No; pharmaceutics-10-00026.nxml--Formula_No
Caption: As shown in **Table 5**  The calculated correlation coefficients for the in-vitro release of MIC from Transfersomes employing different kinetic orders or systemsZeroF1F2F3F4F5F6F7F8
Genes (6): F2, F8, F3, F7, ATP5PF, F5
